Paper: PMC11795163
Gene lists read by software from the paper's tables and supplementary files (Rummagene). Names were converted to human gene symbols, whatever the organism studied; row order is not kept.

Column: Supplementary_Data2.pdf-0-Gene
Genes (8): AREG NR4A3 FABP6 RPS6KA5 CCL15 IFITM2 TSLP MUC1

Column: Supplementary_Data2.pdf-2-Gene
Genes (46): GRN TSLP PELI1 TGFBR2 PLAUR RBCK1 NR4A1 GPI VASP CXCL2 CD81 SERPING1 PSMC2 SERPINB9 GLRX SOD1 IFITM2 ICAM1 FABP6 IFI16 CEBPB TPM2 LGALS1 CASP4 DUSP1 MUC1 MUC5AC NR4A3 FCGR2A JUN CFB CSF3R FADD GAS6 UNC93B1 C3 NTS BID CYBA CFLAR TP63 TNFRSF12A CCL15 RPS6KA5 AREG IRF7

Column: Supplementary_Data2.pdf-3-RPS19
Genes (47): FCGRT FOS CD63 CD53 HLA-DPA1 FAM3D IFI27 GNAI2 CD37 HMGB2 CDK4 TXNIP CD74 CXCL3 RPL19 TYROBP C6 IL5RA JUND CMTM4 TRIB3 PLXNB2 PSMD4 HLA-B AKNA HLA-E CAV1 CTSS CANX SIVA1 CSF3 FAM3C LGALS3 DDX17 SDC4 C2 HLA-C SEMA3C FXR1 WFDC2 BIRC3 TNFSF10 IFITM3 STC2 S100A2 SOCS3 LRRFIP1

Column: Supplementary_Data2.pdf-4-S100A11
Genes (47): HMGN2 GMFG CXCL16 AQP3 NR4A2 ATF4 CXCL6 ATF3 TYMP CLDN4 CXCL8 S100P CTSH RASGEF1B ISG20 S100A6 EGR1 CXCR4 VIM ADRB2 DEFB1 CYTIP PMAIP1 HSP90AB1 PTPRC FCER1G ITGB2 NDRG1 ANXA2 HLA-DRB1 LYN SDC1 DHCR24 HLA-DRA CKLF HLA-A BPIFA1 ARG2 CCL26 HLA-DQB1 TNFAIP3 HCST MAP3K8 IL20RA NFKB1 HSPA6 TNFRSF14

Column: Supplementary_Data2.pdf-5-IL6ST
Genes (47): LCN2 NFKBIZ LY96 BPIFB1 PSMD8 XBP1 HBEGF TSC22D3 HLA-DQA1 S100A10 SCGB3A1 HDGF HLA-DMA PSMD7 CRABP2 CMTM6 ADM LST1 CARD16 SAA1 SAMHD1 HSP90AA1 CCL20 IRF1 S100A8 ANXA4 MDK FAM3B CAT RCAN1 EPS8 BCL2A1 CHP1 IFI30 IL32 CSF1 CXCL17 HSPBP1 HSPA1A TNFRSF19 HLA-DPB1 MIF PRDX1 CLEC7A DDIT3 PIN1 GSTP1

Column: Supplementary_Data2.pdf-6-PLXNB1
Genes (47): BST2 ANXA1 B2M STAT3 EPPIN HMGB1 DDX3X CD48 HLA-DMB TP73 RAB11A GJA1 SYTL1 TNFRSF21 INSR GRB2 DKK1 SMARCA2 EIF4E SOCS2 FGF14 IFIT1 EGFR TMSB10 PROS1 CTNNB1 CDKN2A CD46 CALM1 CDC42 UBXN1 GDF15 NAMPT CLTC CDH1 UCP2 LIMS1 DUOX1 PYCARD PPIA OSMR ISG15 SLPI S100A16 IGF1R CXCL1 NFKBIA

Column: Supplementary_Data2.pdf-7-RGS2
Genes (25): MUC4 RHOA PSMC4 PTGS2 IL1R1 TAX1BP1 PTHLH YWHAE LYZ ELF1 TMSB4X LGALS9 S100A9 PTMA TRIM56 RBP1 HSPA8 REST UCHL1 FABP5 SQSTM1 CEBPD S100A14 CTSB FOXO3

Column: Supplementary_Data2.pdf-8-Gene
Genes (24): RPS6KA5 IFITM2 CSF3R TSLP CYBA MUC1 ICAM1 FCGR2A AREG GAS6 PSMC2 CXCL2 NTS SOD1 FABP6 DUSP1 JUN TNFRSF12A TP63 NR4A3 CEBPB IRF7 CCL15 UNC93B1
